Paper: PMC10273900
Gene lists read by software from the paper's tables and supplementary files (Rummagene). Names were converted to human gene symbols, whatever the organism studied; row order is not kept.

Column: pat-0090-0166.nxml--Gene
Caption: were missense (88.0%) or nonsense (8.1%) variants, whereas the remaining alterations consisted in frameshifts (**2**)  Pathogenic and likely pathogenic variants in potentially actionable genesKRASBRAFNRASPIK3CAERBB2CTNNB1AKT1MAP2K1IDH2
Genes (9): PIK3CA, NRAS, KRAS, BRAF, AKT1, MAP2K1, IDH2, ERBB2, CTNNB1

Column: pat-0090-0166-s01.pdf-0-Gene
Caption: Around a third of the CRC (38%, n = **1**)  Supplementary data  Click here for additional data file
Genes (8): BRAF, SMAD4, DDR2, PIK3CA, MET, FBXW7, KRAS, TP53

Column: pat-0090-0166-s01.pdf-1-DDR2
Caption: Around a third of the CRC (38%, n = **1**)  Supplementary data  Click here for additional data file
Genes (10): DDR2, BRAF, SMAD4, FBXW7, PIK3CA, STK11, TP53, FGFR2, MET, KRAS

Column: pat-0090-0166-s01.pdf-2-TP53
Caption: Around a third of the CRC (38%, n = **1**)  Supplementary data  Click here for additional data file
Genes (10): FGFR3, TP53, FBXW7, MAP2K1, FGFR1, BRAF, PIK3CA, DDR2, KRAS, SMAD4

Column: pat-0090-0166-s01.pdf-3-SMAD4
Caption: Around a third of the CRC (38%, n = **1**)  Supplementary data  Click here for additional data file
Genes (5): BRAF, PIK3CA, KRAS, SMAD4, TP53

Column: pat-0090-0166-s01.pdf-4-BRAF
Caption: Around a third of the CRC (38%, n = **1**)  Supplementary data  Click here for additional data file
Genes (10): DDR2, PTEN, PIK3CA, NRAS, AKT1, KRAS, BRAF, SMAD4, FBXW7, TP53

Column: pat-0090-0166-s01.pdf-5-TP53
Caption: Around a third of the CRC (38%, n = **1**)  Supplementary data  Click here for additional data file
Genes (12): MET, APC, BRAF, DDR2, IDH2, PIK3CA, FGFR1, STK11, KRAS, FBXW7, CTNNB1, TP53

Column: pat-0090-0166-s01.pdf-6-TP53
Caption: Around a third of the CRC (38%, n = **1**)  Supplementary data  Click here for additional data file
Genes (12): KRAS, ERBB2, ERBB4, PTEN, PIK3CA, FGFR3, SMAD4, TP53, BRAF, AKT1, FBXW7, MET

Column: pat-0090-0166-s01.pdf-7-SMAD4
Caption: Around a third of the CRC (38%, n = **1**)  Supplementary data  Click here for additional data file
Genes (11): FGFR3, DDR2, PIK3CA, TP53, BRAF, NRAS, FBXW7, ERBB2, KRAS, PTEN, SMAD4

Column: pat-0090-0166-s01.pdf-8-KRAS
Caption: Around a third of the CRC (38%, n = **1**)  Supplementary data  Click here for additional data file
Genes (11): PIK3CA, BRAF, TP53, AKT1, NRAS, MET, KIT, FBXW7, SMAD4, KRAS, DDR2

Column: pat-0090-0166-s01.pdf-9-TP53
Caption: Around a third of the CRC (38%, n = **1**)  Supplementary data  Click here for additional data file
Genes (8): BRAF, KRAS, PTEN, NRAS, TP53, SMAD4, DDR2, PIK3CA

Column: pat-0090-0166-s01.pdf-10-KRAS
Caption: Around a third of the CRC (38%, n = **1**)  Supplementary data  Click here for additional data file
Genes (11): TP53, MET, KIT, ERBB2, KRAS, BRAF, PIK3CA, NRAS, DDR2, SMAD4, FBXW7

Column: pat-0090-0166-s01.pdf-11-KRAS
Caption: Around a third of the CRC (38%, n = **1**)  Supplementary data  Click here for additional data file
Genes (10): DDR2, KRAS, KIT, FBXW7, TP53, PIK3CA, NRAS, PTEN, BRAF, SMAD4

Column: pat-0090-0166-s01.pdf-12-PIK3CA
Caption: Around a third of the CRC (38%, n = **1**)  Supplementary data  Click here for additional data file
Genes (11): PIK3CA, ERBB2, KRAS, BRAF, TP53, SMAD4, AKT1, KIT, NRAS, PTEN, FBXW7

Column: pat-0090-0166-s01.pdf-13-KRAS
Caption: Around a third of the CRC (38%, n = **1**)  Supplementary data  Click here for additional data file
Genes (11): SMAD4, PTEN, AKT1, MET, FGFR3, BRAF, FBXW7, TP53, ERBB4, KRAS, CTNNB1

Column: pat-0090-0166-s01.pdf-14-SMAD4
Caption: Around a third of the CRC (38%, n = **1**)  Supplementary data  Click here for additional data file
Genes (12): NRAS, STK11, NOTCH1, KRAS, FBXW7, BRAF, TP53, AKT1, MAP2K1, DDR2, FGFR2, PTEN

Column: pat-0090-0166-s01.pdf-15-MET
Caption: Around a third of the CRC (38%, n = **1**)  Supplementary data  Click here for additional data file
Genes (16): HRAS, NRAS, NOTCH1, SMAD4, FBXW7, CTNNB1, MET, BRAF, KRAS, TP53, KIT, PIK3CA, GNAS, DDR2, CDH1, ERBB2

Column: pat-0090-0166-s01.pdf-16-KIT
Caption: Around a third of the CRC (38%, n = **1**)  Supplementary data  Click here for additional data file
Genes (16): SMAD4, NRAS, APC, FGFR1, PTEN, ERBB2, ATM, TP53, PIK3CA, KRAS, DDR2, KIT, BRAF, AKT1, FBXW7, FGFR3

Column: pat-0090-0166-s01.pdf-17-KRAS
Caption: Around a third of the CRC (38%, n = **1**)  Supplementary data  Click here for additional data file
Genes (11): APC, SMAD4, KIT, MET, AKT1, FGFR3, KRAS, TP53, PIK3CA, BRAF, FBXW7

Column: pat-0090-0166-s01.pdf-18-PIK3CA
Caption: Around a third of the CRC (38%, n = **1**)  Supplementary data  Click here for additional data file
Genes (8): APC, KIT, MET, TP53, FBXW7, SMAD4, KRAS, PIK3CA

Column: pat-0090-0166-s01.pdf-19-TP53
Caption: Around a third of the CRC (38%, n = **1**)  Supplementary data  Click here for additional data file
Genes (12): SMAD4, KRAS, MET, PTEN, AKT1, TP53, ATM, PIK3CA, NRAS, FBXW7, BRAF, APC

Column: pat-0090-0166-s01.pdf-20-TP53
Caption: Around a third of the CRC (38%, n = **1**)  Supplementary data  Click here for additional data file
Genes (11): MET, ERBB2, PTEN, KRAS, SMO, PIK3CA, APC, TP53, NRAS, BRAF, SMAD4
